Paper: PMC11545840
Gene lists read by software from the paper's tables and supplementary files (Rummagene). Names were converted to human gene symbols, whatever the organism studied; row order is not kept.

Column: 10194_2024_1893_MOESM1_ESM.docx-0-CT_value
Genes (6): ADM, CALCR, DCLK3, RAMP1, RAMP2, RAMP3
